Paper: PMC7005298
Source: Rummagene, which extracts columns of genes from supplementary tables. Genes are given as human symbols even where the study used another organism, and not in the table's order.

Column: 41467_2020_14601_MOESM6_ESM.xlsx-Fig_1a_1c_3b_and_3c-mutaion_frequencies
Genes (26): ARID1A, BAP1, CSMD3, ELOC, FAT1, FSCB, HYDIN, KDM5C, MTOR, MUC16, NAV3, PBRM1, PCLO, PIK3CA, PTEN, RYR1, SETD2, SPTA1, SPTBN5, SYNE1, TMPRSS13, TP53, TSC1, TSC2, VHL, XIRP2
